Paper: PMC6824253
Source: Rummagene, which extracts columns of genes from supplementary tables. Genes are given as human symbols even where the study used another organism, and not in the table's order.

Column: supp_mcs.a004499_Supplemental_Table_S1.xlsx-S1A-Supplementary_Table_S1A-_124_genes_on_Solid_Tumor_panel
Caption: Supplemental Material
Genes (124): NF1, KCNJ5, FGFR3, SUFU, MITF, NRAS, IDH2, FGFR4, ARID1B, SIX2, IDH1, MAP2K1, BRCA1, KDM6A, LMO1, PIK3CA, DAXX, ARID2, MAP2K2, CDK6, MYOD1, SMARCA4, IRF2, SIX1, MAPK3, JAK1, MDM4, MDM2, PTEN, H3-3B, MAPK1, BAP1, ACVR1, HRAS, ID3, SUZ12, AMER1, KRAS, FGFR1, EP300, PDGFRA, STAT5B, ATRX, JAK3, PTCH1, ROS1, KMT2D, SETD2, STAG2, MTOR, APC, FGFR2, TSC2, MAP2K4, NOTCH1, ATM, TP53, RET, SMARCB1, FOXL2, CCND3, TSC1, ARID1A, MYCN, MED12, KEAP1, TCF3, AKT1, TNFRSF14, H3C2, IL6ST, CDKN2A, ZMYM3, PDGFRB, FBXW7, RPS6KA3, KIT, ALK, ERBB2, KMT2C, GNA11, PBRM1, CTNNB1, EGFR, MEN1, NFE2L2, WT1, TERT, EZH2, EED, DROSHA, FUBP1, CIC, GNAS, RB1, CCND1, CDK12, KDR, STK11, MYD88, BRCA2, DDX3X, H3-3A, BRAF, STAT3, VHL, AXIN2, MET, CDK4, HNF1A, NF2, PIK3R1, PRKAR1A, JAK2, PTPN11, GNAQ, DICER1, SMO, DGCR8, TRRAP, KMT2B, AXIN1, MYC, BCOR

Column: supp_mcs.a004499_Supplemental_Table_S1.xlsx-S1B-Supplementary_Table_S1B-_981_genes_on_Human_Oncology_panel
Caption: Supplemental Material
Genes (973): TRHDE, GOPC, LASP1, PAX5, ABI1, RARA, SMAD4, EPHB2, TBXT, STAT3, NME1, IDH2, EGFR, ANAPC5, SSX2, LHFPL6, CA10, P2RY8, BAP1, LZTS1, POLD1, PBX1, CHD6, ERCC5, CDKN2D, NFE2L2, SRSF3, GALNT3, NCAM1, ETV4, CD74, USP29, MLLT1, PCM1, FUBP1, TFE3, ERCC1, RAB35, BIRC5, CDK7, CARS1, HOXA13, SPOP, CASP8, CSNK1G2, RASA1, DDX10, IKZF1, AIP, CDK6, PDYN, GRB2, ELK4, SLPI, RHEB, BRD4, NCKIPSD, SOX9, SLC49A4, OLIG2, PAFAH1B2, CACNA1E, PPARGC1A, MTUS2, KDM6A, USP6, BIRC6, PIK3CG, TLX1, OMD, TMPRSS2, HERPUD1, SPTA1, RAP1GDS1, HDAC1, KIAA1549, CARM1, NDRG1, MLH3, GATA1, CDKN2A, HNRNPA2B1, GATA2, EPHA6, FLT4, ABL2, NQO2, ABCC3, SH3GL1, POU5F1, PDPK1, NIN, ZFHX3, CYP2A6, MST1R, CTCF, SNCG, PTPRD, NRXN1, KLK2, FANCD2, FASLG, PPP2R1B, GNAS, KIF19, MRTFA, SMARCA4, CD44, CRTC3, MYH9, CHRM2, GMPS, NTRK1, VPS52, SFPQ, BCL11B, TET1, PRF1, DDX6, CERK, SP1, LIFR, SEMA5B, EPO, PDCD1LG2, NXPH4, RAD51C, NAV3, GPR101, PPM1D, TCEA1, SDHD, FBXW7, GATA3, RICTOR, HEBP1, USP9X, RAD50, MAP2K2, CHD5, NR3C1, IGFBP3, CYLD, BCL10, ZSCAN1, LMO1, IFNG, THSD7A, WRN, ETV6, NFKBIA, LYL1, SMAD3, CDH11, FLNC, STXBP2, PIGS, DGKI, LAMP1, CPXCR1, DCC, CDKN1A, NYAP2, RB1, ADCY9, TYK2, PATZ1, ARID3A, SMARCB1, MYC, ERCC4, APC, ASTN2, AGAP2, ATIC, PCNA, PRX, MAFB, ERCC3, PLCG1, GSK3B, PIK3R2, BRINP3, DNMT1, SRC, FANCC, PCBP1, FLT1, PPP2CB, KNL1, SOCS2, RSPO3, HSD3B2, KIF1B, ELN, HRAS, LTBP4, CDK8, MAP3K1, ATRX, PRKDC, ACSL3, SRD5A2, CYP1B1, TLX3, MAML2, AMER1, DGKB, FOXG1, ZIC1, CYBB, TTL, NPAP1, LRP1B, PDGFB, FLCN, HOXA11, VPS13B, NTRK3, SPECC1, SF3B1, BCL7A, ERBB3, CBLB, STX11, WSCD2, HMMR, KMT2A, NCOA1, CDK4, TCF3, DDX5, PKHD1L1, OPRD1, RPN1, FHL1, MYB, PALLD, ACVR1B, RPS6KA2, AFDN, PTCH2, HOXC13, MSR1, MEN1, HIP1, RMI2, DPYD, SNX29, KAT2B, PAX6, CCNB1IP1, ERCC6, AKT1, SLC45A3, ARFGEF1, PAX2, RPL22, TNR, XPA, KCNB2, FHIT, VHL, TFG, HOXA9, RECQL4, KCNA5, ARAF, IFI16, NTRK2, DCSTAMP, TNFAIP3, CNTRL, XRCC3, IL6ST, EML4, CDH12, HEY1, SLITRK5, CLP1, NFKB2, NTHL1, ZIC4, IRS1, TRIM27, BPIFB4, RPL5, MSMB, RPTOR, HS3ST4, EP400, DNMT3B, MMP16, CLTC, BHLHE40, PRKN, MAD1L1, PHACTR1, FSTL3, CCDC6, GUCY1A2, MTOR, BCR, PRKCA, CDC73, KDM5C, RNASEL, NDUFA13, BRD3, PSIP1, FH, NOTCH1, NSD3, LMO2, KPRP, RAD21, HNF1B, NMUR1, MDM4, MAD2L1BP, WIF1, FANCA, DCAF4L2, EPS15, HDAC4, CSMD1, PIK3C3, NR0B1, CD79B, NCOR1, SMC3, PRKAR1A, LDHA, ARHGAP35, POU2AF1, STAT1, FAS, CCNE1, RAD51, SEPTIN6, ACTN2, RFX5, LCK, HS3ST5, MC1R, FAM151A, CDC42, CD40LG, IL1B, YWHAE, FUS, MAPK1, DNMT3A, KAT6B, VEZF1, CDH8, ALK, AXIN2, ZRSR2, KIF17, DSC3, TPM3, CDH18, MYCN, NCOA2, TGFBR2, RNF6, MYH11, MSI2, NOL4, CTNND2, MCL1, TRIP11, GJA8, CDH6, PDGFRA, NLRP3, BCOR, TSHZ2, KDM5A, ZNRF3, CRACD, MNX1, AKAP9, FNBP1, ARNT, TOP2A, NFIB, RUNX1T1, DIS3L2, GLMN, WT1, FOS, EZH2, HTR1E, NF2, TBL1XR1, KALRN, ZMYM2, HSP90AB1, C6orf118, H4C9, RAF1, HIF1A, SLC67A1, FRYL, LCP1, PLK1, KAT6A, SMAD7, CCND1, NRAS, REL, EPHB4, SMC1A, GNAQ, EPHA5, PARP1, SV2A, CBFB, PDXDC1, DDR2, PRKCZ, GRM8, CARD11, ABL1, COL1A1, TCF12, NUP214, ZNF521, ZC3H12A, STK11, HTR1A, RALGDS, EIF4A2, RSPO2, SLITRK4, ACSL6, SDHC, MAP2K4, SBDS, IGF2R, EPHA8, INSR, MOG, MAX, RB1CC1, FCRL5, CRKL, KIT, HOXD13, AFF4, EP300, GBA3, MDM2, TEK, NEUROD4, ROS1, RPS6KB1, STAG2, FOXC1, PARP2, PALB2, TNFRSF17, ELOVL2, MAP2, FOXA1, VTI1A, IL1RN, ELL, LTBP2, UGT3A2, BLID, CAV1, GRIN2B, PRRX1, FANCE, NUTM2B, TPM4, PAX7, HABP2, BUB1B, SS18, PPP2R2B, FOLR1, TNK2, LRRTM4, NUP98, POM121L12, ELAC2, CRMP1, PREX1, TAL1, TNFRSF21, DNTTIP1, ABCA1, DCLK1, GRM1, CPZ, KEAP1, PGK2, ARID1B, CTNNB1, HMGA1, LPP, TSC2, CDH9, CHCHD7, FANCF, ING1, SLC18A3, ABCC5, PMS1, TP73, PCSK7, PDZRN3, KDSR, ST6GALNAC3, HACD1, CCND2, GARIN3, TPO, SYK, BLM, DSCAM, DCAF12L2, NUTM2A, SMAD2, HNF1A, CHIC2, PPARG, LRFN5, MRE11, FOXO1, TAL2, ERCC2, SRGAP1, HDAC2, TSC1, ZNF668, FGFR1, LTBP1, BAX, SARDH, CRTC1, NCOA4, AFF3, TP53, AFF1, TBX3, IL7R, PIK3CB, SPRY2, ARID4B, RET, SETD2, ACKR3, SHC1, DOCK3, KCNC2, JAK2, JAK1, CNTNAP2, RAD51D, H3-5, NOTCH4, FGF23, BIRC3, NSD1, SSX4, CREB3L2, MSH6, E2F1, MAPK8IP1, CBLC, RAD51B, MAPK8IP2, GRIK3, RBM15, HIPK2, EGR3, MLLT10, EPHB1, TCF4, EXT2, MLLT3, SEPTIN5, ADAMTS16, GALNT17, CANT1, IGF2, RPS6KA1, HSD17B3, MPL, ZFPM2, TCL1A, PBRM1, ASXL1, CD79A, BCL3, EHBP1, FBXL7, TSHR, SLITRK1, EPHA3, PCDH15, NOTCH2, NKX2-1, DIRAS3, REST, ETV5, SLC39A12, RALYL, BARD1, FGFR2, MSH2, GPR139, RANBP17, GPC4, NBN, MET, SRSF2, KTN1, PTK2, SOX17, ESR2, RRM1, PRLR, CYP19A1, MALT1, NUMA1, PIK3R5, GPC3, HLF, IL21R, MAPK3, NOTCH3, RAD54B, EGFLAM, CTNNA1, FANCG, SRGAP3, CUL4B, KMT2D, VEGFD, FOXP1, PIM1, ARID1A, FBN2, GALNT12, NSD2, SS18L1, POLQ, CIITA, FAM135B, CDK2, TNFRSF14, DAXX, DDB2, TSHZ3, ELF3, TAF15, CDK2AP2, POU6F2, ELF4, PLCB1, SKP2, HSP90AA1, RNF43, MLLT11, C6, CBL, SDHA, PTEN, CHEK1, APC2, MAP7D3, RABEP1, TFPT, PDGFRL, KMT2C, ARID2, SOCS1, ARHGEF12, AURKA, PIK3R1, DOT1L, NLGN4X, PAX3, CSMD3, CMC4, TENT5C, IDH1, MUTYH, HOXD11, TFEB, CHN1, FN1, EGF, BRIP1, MECOM, BRD2, PLPPR4, NR4A3, MYCL, AXIN1, TGFBR1, FAT1, PRCC, GNA11, H2BC5, CEBPA, LRP5, ARHGAP26, KLF6, WIPF1, ZBTB16, GRM5, MYD88, CAND1, EPCAM, LRRTM1, AKT2, ROBO2, ACVR2A, TRRAP, MSH3, XPO1, PDGFA, JAZF1, SMO, HLA-A, MSN, EYS, FOXA2, KCTD8, SLC8A1, GBP7, FOXE1, CASP10, H1-2, RASSF1, KRAS, IRF1, ALDH2, MITF, HOXC11, PMS2, SUZ12, TNFRSF10B, MYT1L, TERT, SOX2, FCRL4, MINPP1, TPR, TRIM24, VEGFA, ATR, NOS2, HOOK3, B4GALT3, DGKZ, ITGA10, BCL2, ASPSCR1, HTR2C, PDGFRB, KRT17, CNBP, PTGS2, CRLF2, CNTN5, EXT1, GSTM1, GRIA2, USH2A, BRINP2, PLAG1, ERG, PTPRB, FGFR3, SOS1, PPP1R3A, DEK, SDHAF2, EPPK1, GAB1, MAP3K8, MUC1, TLR4, PAK5, SDHB, HCN1, WAS, MLLT6, ERRFI1, DCAF12L1, CIC, NPM1, GOLGA5, ZNF384, SEPTIN9, PHF6, MLH1, KDR, NOS3, ERC1, PDE4DIP, BCL6, CDKN2C, FLT3, JAK3, IRF4, DDIT3, STIL, ITSN1, OGG1, POLE, CCND3, KLHL31, SUFU, PER1, RSPO1, XPC, SETBP1, ARID4A, EPHB6, ATM, DDI1, TAF1, LRRC7, TIAM1, CDH1, TOP1, PIK3CD, CREB3L1, ETV1, ARID5B, ATF1, PML, PRDM1, PTCH1, HGF, SLC6A5, BCL11A, CDKN1B, EWSR1, PHOX2B, PICALM, MED12, BRCA1, THRAP3, CREBBP, TFRC, SPEN, ASTN1, PGR, MN1, DICER1, HCRTR2, CBFA2T3, PAX8, IKBKE, U2AF1, NFE2L3, FEV, ERBB2, DLGAP2, ADGRB3, CD82, SETDB1, NONO, KL, TRIM58, TET2, PLCG2, DMD, FIP1L1, JUN, ESR1, RNASE3, HECW1, THBS1, LAMA1, FGFR4, TP63, PTPN11, BMPR1A, MYOC, SET, P2RY10, CDX2, AJUBA, SIN3A, TNN, CLTCL1, TSG101, NACA, INSL3, MXI1, MKRN3, COX6C, MYH7, UNC13D, BCHE, PTK2B, TCF7L2, ITK, CREB1, NF1, PPP1R13L, ERBB4, PHB1, AVPR1A, MAP2K1, FOXO4, ZNF331, GSX1, RUNX1, LRRK2, CDKN2B, ARID3B, ADAMTS12, DLEC1, AR, PPP2R1A, EPHA10, MTCP1, HMGA2, EBF1, BCL9, RIN3, TMEM200A, IL2, UGT1A1, RHOH, SSX1, KCNJ3, BTG1, IGF1R, MTX1, MAF, BRCA2, TMEM127, RNF139, CD274, GAS7, GPHN, FBXO11, FCGR2B, GRIN3B, FOXL2, BRAF, CHEK2, FLI1, FES, FOXO3, NUTM1, CDK12, TRPS1, MLF1, PRDM16, TRIM33, ABCG2, GNB1, CEP43, RAD54L, RHOA, AKT3, SF3B2, CSF1R, PIK3CA

Column: MCS004499Lin.nxml--Gene
Caption: laboratory (Supplemental Table S1A) revealing several loss-of-function variants in genes commonly mutated in medulloblastoma (**Table 2**)  Relevant tumor panel findingsAPCKDM6ANF2PTCH1SUFUTP53
Genes (6): APC, KDM6A, SUFU, PTCH1, NF2, TP53
